Paper: PMC12297133
Source: Rummagene, which extracts columns of genes from supplementary tables. Genes are given as human symbols even where the study used another organism, and not in the table's order.

Column: 18_2025_Article_5781.nxml-Table_1-name
Genes (76): LOX, MMP14, PTK7, NT5E, CDH13, COL4A2, NID2, PCDHGC3, DAG1, MRC2, PTPRK, ATP1A1, CA12, COL18A1, INHBA, ITGA2, FSTL1, NUCB2, TIMP1, PLTP, ABI3BP, SIRPA, NRP1, CD81, CD59, PLEC, CHID1, SRPX2, CDH2, HSPA5, FAP, DCBLD2, ITGAV, LOXL2, B2M, HLA-A, EXT2, LTBP1, THBS3, GM2A, PAPPA, MMP1, GRN, GNPTG, RAB1B, OAF, SRPX, RAP1B, MME, COL4A1, CKAP4, ITGB1, ANPEP, C3, PTPRF, IGFBP4, PXDN, MAN2A1, TFPI2, LDLR, THBS2, GNB1, GLB1, ATP6AP1, VIM, LTBP2, ATP6AP2, PROCR, PLXNB2, PAM, TGFB1, EFEMP1, FAM3C, DPP4, APLP2, FAT1

Column: 18_2025_5781_MOESM2_ESM.docx-0-name
Genes (254): RPLP0, EEF1G, GSTP1, ITGAV, COL4A1, PGLS, HSPD1, HLA-A, MANBA, TPI1, MMP1, GALNT2, ABI3BP, SLC25A6, PLEC, EEF2, IGF2R, H4C1, SERPINB2, CSTB, MMP14, GSN, GNB1, PAPPA, PAM, RPL12, FLNA, S100A11, SEC23A, PLS3, FAT1, FUCA2, TXNRD1, MDH2, FSCN1, VIM, PRDX3, GREM1, NRP1, AKR1C1, VCP, ITGB1, CCT5, ANXA2, TKT, DCBLD2, RNH1, PXDN, PHPT1, PDIA3, OAF, CCT2, NPEPPS, P4HB, NIBAN2, H2AC20, CAP1, CDH2, TXN, ALDOA, YWHAQ, ACTR2, TPM4, CCT7, GSTO1, ACTG1, HSPA9, ATP6V1B2, TXNDC5, WDR1, PCDHGC3, MME, ANXA6, ANPEP, COL4A2, TNFAIP6, YWHAZ, FBN2, TAGLN, H2BC13, SDF4, NID2, H3C1, MYL12A, GAPDH, HSP90AA1, GRN, MYDGF, PTPRF, GNS, NUCB2, NPC2, RPLP1, PHB2, CORO1C, GNPTG, AKR1B1, CD59, PLXNB2, DAG1, TAGLN2, ITIH4, PROCR, INHBA, VNN1, LDLR, COL18A1, HSP90AB1, PGK1, EXT2, PDIA4, PTPRK, GLUD2, PGD, MAN2A1, PRDX6, EMILIN1, HSP90B1, RPS7, CPXM2, FAP, ENO1, VAT1, FBN1, TUBB, HSPA8, CCT3, PDCD6IP, HEXB, CLIC1, ATP5F1A, ERP29, YWHAG, C3, RCN3, FKBP1A, FMOD, CDH13, PARK7, ANXA1, PSMB2, SIRPA, UBA1, ACTR1A, PPIA, HNRNPA2B1, MDH1, SRPX, TUBB4B, CD81, CUTA, HYOU1, ACTN1, ARSA, CTHRC1, THBS3, MRC2, SDCBP, GLB1, S100A6, GM2A, CLTC, HSPA5, LOXL2, RACK1, HSPE1, NAMPT, DCN, CKAP4, ATP1A1, ATP5F1B, HSPA4, EEF1A1, MVP, ATP6AP2, PRDX1, MYH9, TUBA1A, B2M, GALNT5, IGFBP4, PLOD2, ANXA4, CALR, SRPX2, ANXA5, LTBP2, FLNC, CFL1, CALU, CHID1, EZR, CLIC4, TFPI2, LOX, ETF1, MAN1A1, CAPZB, COL16A1, PFN1, EIF4A1, FAM3C, NT5E, PLTP, GOT2, RARRES2, PEPD, ATP6AP1, KPNB1, RAP1B, PCOLCE, PABPC1, RPS4X, TLN1, LMNA, PKM, CA12, TIMP1, PDIA6, HSPA1B, EFEMP1, RPS3, FLNB, LTBP1, TMSB4X, TGFB1, QPCT, HK1, HSPB1, FSTL1, APLP2, TNC, CAPZA1, ITGA2, ACTR3, THBS4, DPP4, MMP3, CD276, RAB1B, PTK7, YWHAB, RPS12, THBS2, MAP1B, RHOC, CAPG, CAPNS1, CBR1, NRP2, GANAB, TUBA1B, LDHA, EIF5A
